Paper: PMC8458828
Source: Rummagene, which extracts columns of genes from supplementary tables. Genes are given as human symbols even where the study used another organism, and not in the table's order.

Column: fimmu-12-680955.nxml--Genes
Caption: expression deregulation and somatic mutation of certain genes is presented in Tables 2 and **3**  Characteristics of Somatic Mutation of the Key Metabolic Genes in NPCGLUT1HK1HK2PDHXPDHBIDH2FASNHMGCLGLUD1ASS1
Genes (10): ASS1, FASN, GLUD1, HK1, HK2, HMGCL, IDH2, PDHB, PDHX, SLC2A1
